Paper: PMC12669614
Source: Rummagene, which extracts columns of genes from supplementary tables. Genes are given as human symbols even where the study used another organism, and not in the table's order.

Column: 41538_2025_574_MOESM1_ESM.pdf-1-Unnamed_0
Genes (7): ACTB, B4GALT1, GAPDH, LALBA, SLC2A1, SLC2A12, SREBF1
